Paper: PMC12028855
Gene lists read by software from the paper's tables and supplementary files (Rummagene). Names were converted to human gene symbols, whatever the organism studied; row order is not kept.

Column: medicina-61-00735.nxml-Table_2-Gene_Name
Genes (10): C4BPA, CFH, C4A, C4B, CFI, C2, C5, C3, C8B, CFB
